Paper: PMC9657406
Gene lists read by software from the paper's tables and supplementary files (Rummagene). Names were converted to human gene symbols, whatever the organism studied; row order is not kept.

Column: cancers-14-05374.nxml--Immune_Checkpoint
Caption: CD27, 4-1BBL, and HVEM, in tumor progression. The related mechanisms have been folded into **Table 1**  Molecular mechanisms of immune checkpoints regulating tumor proliferationPD1/PD-L1FGL1CD155CD47/SIRP-αCD276IDO1SIGLEC-15TIM3Galectin-9
Genes (6): CD276 FGL1 HAVCR2 IDO1 PVR SIGLEC15
